Paper: PMC4222351
Source: Rummagene, which extracts columns of genes from supplementary tables. Genes are given as human symbols even where the study used another organism, and not in the table's order.

Column: postgradmedj-2014-306768rep.nxml--Gene
Caption: are classified based on their homology into group I (PAK1–PAK3) and group II (PAK4–PAK6)1 (**table 1**)  Overview of groups I and II P-21 activated kinase (PAK) chromosomal locationNamePAK1PAK2PAK3PAK4PAK5PAK6
Genes (6): PAK1, PAK2, PAK3, PAK4, PAK5, PAK6
